Source: Rummagene, which extracts columns of genes from supplementary tables. Genes are given as human symbols even where the study used another organism, and not in the table's order.

Genes (173): ACVR2A ADAP2 ADK AGAP2 AKAP5 AMZ2 ANGPT1 AP5Z1 ARF6 ASB4 ATOSB ATP8B1 BAZ2B BCL11B BTC C6 CD101 CDC27 CDC45 CDK5 CEACAM1 CEMIP2 CHD5 CISD1 CLIP1 CNFN COL22A1 CORO1A COX10 CREB3L1 CRY2 CRYL1 CSRP2 CTSB CTSS CUZD1 DBNL DENND5A DGKD DHCR7 DOCK2 DRC11 DSTYK EGFR FAM110C FASTKD2 FBXW7 FMNL1 FOXF1 GABARAP GABRB3 GCH1 GCHFR GCOM1 GEN1 GJB1 GLP1R GLYR1 GNAT1 GPR61 GSPT1 HLA-G HMGA2 HPSE HRH1 HS2ST1 IER2 IFI30 IFNAR2 IL1B INS IRAG1 IRF7 ITPR3 IZUMO1 KARS1 KIAA0040 KLC4 KLHL6 KLK10 KMT2A LBR LCP2 LILRA5 LPIN1 LZIC MAP1B MAP4 MAPK3 MAVS MET MRPS14 MRPS2 MYO1A MYO1E NAP1L5 NCKAP1 NOVA2 NUF2 NUP58 OPN3 OR52L1 OTC P4HTM PALLD PBDC1 PCBP2 PDE6A PEX7 PKP1 PLPP3 PM20D1 PPM1H PPP2CA PRIMPOL PROM2 PSMG4 PTGS1 PTPN6 PTS RAB33B RAD21 RBBP6 RBM4 RMDN2 RNASE6 RPH3A RUFY3 S100A13 SBNO2 SCN5A SDF4 SDHC SELL SEMA5B SEMA6B SENP2 SETD2 SLC30A3 SLC6A4 SMIM14 SNX2 SORT1 SPON2 SPRY2 SRI SSMEM1 STAMBPL1 STIMATE STOML1 STXBP5 SYT8 TAP2 TBC1D1 TFRC TIMM10 TLCD3B TMEM106C TNFRSF25 TNIP1 TNPO3 TOM1L1 TPT1 TRIM16 TRIM22 TTC17 UBE2B UBE2K URI1 USP18 VEGFA VGF YWHAQ
Column: EMS117977-supplement-Supplementary_Data2.xlsx-6235_preselected_GeneSets-Unnamed_437
Caption: run the final BubbleMap analysis, we used a total of 24 selected gene sets (**Supplementary Data 2**)

Genes (174): ABCA1 ADAP2 ADAR AHCY AMBRA1 APOBEC3H AREG ARFGEF3 ARHGEF10 ARMCX4 ASB13 ASB9 ASCC1 ATG5 ATL2 ATP6V1B2 ATXN1 AXL BACE1 BASP1 BMF BNIP3 C1QTNF9B CA2 CALD1 CALM3 CARS1 CAV1 CCL16 CD300A CD68 CDH3 CH25H CHN2 CHRNG CNEP1R1 COPS7A CRYBA2 CYP11B1 DAPP1 DCLRE1C DEFB134 DEGS1 DHCR24 DMGDH DMRT2 DOCK6 DOCK9 DRD1 DYSF EDNRA EGR3 EPB41L1 EPHA3 EPRS1 ETF1 EYA1 FAT2 FOXM1 GAS6 GEMIN4 GFUS GOLGA7B GPCPD1 GRIK4 GTSF1 HCST HOXC4 HOXC8 HSDL2 IFNA6 IFRD2 IL2 IL22 IMPA2 INHBA ITCH ITGA4 JMY KCNK1 KISS1 KLC2 KLF7 KRCC1 LAT LEF1 LSM3 LTBP2 MACROD2 MAN2A2 MAP3K15 MED20 MFN2 MFSD1 MFSD8 MMP15 MPPED2 MPZL1 MYNN NAA50 NAB1 NFKBIA NKD2 NLRP2 NOS1 NRIP1 NRIP3 NUP50 OPLAH OR10H2 OSBPL8 OTUD7B PAOX PDGFRA PEX19 PEX5L PINK1 PLSCR4 PMEPA1 PNLIPRP1 POLB POLR1B PRKD1 PSMD7 PTPN7 PTX3 RAB40B RABAC1 RBMX RHOC RNF113A RPL28 RPL37 RTRAF RUNX1T1 S1PR3 SCG2 SEMA6C SENP3 SERPINC1 SIRT1 SLC25A31 SLC26A2 SLC26A9 SLU7 SMAD3 SMAD4 SNPH SPINT2 SPPL2B SPTBN2 STAT1 STAT5B STK4 SYK SYTL2 TAF6 TDP1 TF TGFB2 TMEM147 TMEM17 TNFAIP3 TRIM6 TTC38 TXNDC12 TXNIP UBFD1 UQCR11 VOPP1 VWF WASF2 XYLT2 ZHX2
Column: EMS117977-supplement-Supplementary_Data2.xlsx-6235_preselected_GeneSets-Unnamed_438
Caption: run the final BubbleMap analysis, we used a total of 24 selected gene sets (**Supplementary Data 2**)

Genes (173): ACE2 ACSS2 ADAMTSL2 ADK ADRB1 AGMAT AHR AMDHD1 ANK2 BCR BLK BSND C16orf90 CARMIL3 CBLN1 CBR4 CCDC88A CD24 CD300LG CDKL5 CDKN1A CKMT2 CLDND1 COLEC11 COQ9 CREBBP CRYZL1 CSNK1G1 CXCL10 DCTN2 DIAPH1 DRD2 DUOX1 ECM2 EGF ENOSF1 ETV1 EYA1 FAM117A FAM171B FAT3 FERMT2 FOXA3 FOXJ1 FXN GFRA3 GNAS GNB1 GPER1 GPR119 GPR141 GPR62 GSC HNRNPK HPGD HTR1E IFNGR1 IL20RB INS IRS2 ISL1 ITGAX KCNK13 KCNS3 KIF1A KLB KLF6 KNG1 KRT6C LAMA2 LAMP2 LCP1 LRAT LRP12 MAFG MAML1 MAP3K11 MARVELD1 MED14 MEF2C MGAM MIER2 MMUT MRPS6 MTFR2 NAIF1 NCBP3 NDUFA7 NEDD4 NGEF NHLH2 NOS1 NPPC NREP NUDC OGFRL1 OSBPL7 P2RX7 PABPC4 PALS1 PDE12 PDE5A PDPN PIM3 PLXNA2 PMEL PPM1H PPP1R14B PPP2R1A PRKACB PRKCD PRMT5 PRP4K PSMD14 PTPN6 PTPRZ1 PYDC1 QPCTL RBBP8 RBM14 RBM22 RBM6 RELA RNF14 RNF19B RNF2 RPGRIP1L RTP1 SAXO4 SEC14L2 SEMA6D SERPINE1 SHC1 SLC8A3 SMG1 SMG6 SNRPB2 SNRPD3 SOBP SPATA18 SPN SPRR1A SRRM2 STAR STOM STX5 SUMO3 SYNPO2L TAC4 TACC3 THBS1 TIMM23 TMED10 TMEM41B TNFRSF21 TNFSF4 TPI1 TPP2 TRAF2 TRAP1 TRPC5 TRPV3 TRPV6 TTC5 TTLL4 TTPAL TUBB3 TXNL1 UCP3 UGT8 VASN YWHAZ ZFPM1
Column: EMS117977-supplement-Supplementary_Data2.xlsx-6235_preselected_GeneSets-Unnamed_439
Caption: run the final BubbleMap analysis, we used a total of 24 selected gene sets (**Supplementary Data 2**)

Genes (172): A2ML1 ACTN1 ACVR2A ADD3 AFF4 AJUBA ALK ANTXR1 AP1M1 ATG7 AUTS2 BAIAP3 BCL2L1 BDH1 BLVRB CABLES1 CARTPT CBLN2 CCDC13 CCL20 CCR10 CD207 CD244 CD40LG CDK16 CEMIP2 CHCHD5 CLASRP CLIC6 CLN3 COL5A2 COPG2 CPNE8 CREM CYBA DAZAP1 DCAKD DCPH1 DDX21 DENND5B DMD DMP1 DNAJC10 DSC2 DUSP26 ELL2 ENOX2 ERBIN ERI1 FGFR2 FHL2 FLI1 FOXO1 G3BP2 GATAD2B GCAT GCNT3 GPHRA GRB2 GRHL3 GRHPR GRM3 HIF1A HPN ID3 IKBKB IL1B IMMP2L ITGA6 ITGB1 ITPR2 JAML KCNAB1 KCNK1 KCNN4 KRAS KRT24 LMO2 LRP6 LRRTM3 LYPD1 MAD1L1 MANEAL MAP2K1 MAP2K5 MARVELD2 MCCC2 MDFI MEP1B MICU3 MLPH MTLN MYB MYO1C NCR3LG1 NDUFA2 NDUFAF1 NEB NID2 NMB NMUR1 NOP16 ODC1 OGG1 OR5M10 PAK1 PARD6A PDLIM3 PER2 PFDN2 PGLYRP4 PHIP PIP PITRM1 PLA2G2A PPFIA2 PRKCE PROS1 PRSS8 PSMB3 PSMB7 PTCH2 PTK2B PTPRA RAB11FIP5 RAB7B RAD51AP1 RBM28 RBPMS RCAN3 RCN2 RHAG RIN2 RNF38 RPL19 RPP25 RTN4 SACK1D SCD SDC4 SDHAF2 SEMA6A SEMA7A SFT2D2 SINHCAF SLC25A51 SMIM3 SPNS3 SRI SRSF11 STAB2 SYNE3 TEN1 TGM1 TIMM10 TLE1 TNF TSPAN6 TSPYL4 TTK TYRO3 UBE4A UBL3 VIL1 WDPCP WDR82 XPC YPEL4 YWHAQ ZCCHC7 ZKSCAN8 ZNF100
Column: EMS117977-supplement-Supplementary_Data2.xlsx-6235_preselected_GeneSets-Unnamed_440
Caption: run the final BubbleMap analysis, we used a total of 24 selected gene sets (**Supplementary Data 2**)

Genes (176): ABCG1 ACER3 ACO2 ACTN2 ADTRP AGXT AIP AK2 ANKRD13D ANO1 AP2B1 APBB2 AREG ARHGAP32 ATP2A3 AURKA BACE2 BLK BNIP3 BSN CA10 CACNG4 CARD14 CBLN3 CBLN4 CD58 CEMIP CFLAR CIMIP6 CKB CLDN1 CLEC4G CLNK CLVS2 CMPK2 CNKSR3 CNP COL5A1 COQ4 CREBBP CRKL CTNNB1 CTSS CXCR4 CYP11A1 CYP2F1 DACT1 DAPK2 DARS2 DCTN2 DHCR24 DMD DUSP6 DYNAP EHD1 EHD4 ELAVL1 EPCIP ERAL1 ETS1 EZR FGFR3 FLRT3 FLVCR1 FOXP1 FOXQ1 FXYD6 GDE1 GDPD5 GPR152 GPR183 GRIN1 GTF2H3 HBB HBP1 HMGCR HRG HRH2 HSPA1B IFIT1 IFNA4 IFNB1 IGF2R IL13RA2 ITGAL ITK ITM2A KCNT2 KIFC2 KLK8 LAIR1 LIMD1 LY6E MC1R MICU1 MINK1 MOSMO MPIG6B MRPS18B MRTO4 MUL1 MYL1 MYO1E NBAS NBPF1 NEXN NFE2 NIFK OAT OR8B3 PANK3 PARK7 PDCD4 PDGFRA PLA2G10 PLPP2 PNO1 POLR3D POU2F1 PPIB PPP1R15A PPP1R3E PPP1R9A PPP2CA PPP2R1A PPP4C PRPSAP1 PSTPIP1 RANGRF RC3H1 RHOA RPL7A RPS13 S100A1 SEMA4C SERPINA5 SETDB1 SFTA2 SHTN1 SIRPG SIRT6 SLC25A5 SLC26A5 SLC28A2 SLC39A14 SLC4A3 SLC8A1 SMOX SNX3 SRGAP3 SRRM1 STIP1 SYT17 TCAF2 TNFRSF9 TOMM34 TP63 TRAPPC4 TRDN TRIM4 TRIM5 TRIP11 UBE2B UBE2K UBL3 UBN1 UQCRFS1 USH1G UST VDAC2 VNN1 VSNL1 WBP11 XRCC4 ZBED3 ZER1
Column: EMS117977-supplement-Supplementary_Data2.xlsx-6235_preselected_GeneSets-Unnamed_441
Caption: run the final BubbleMap analysis, we used a total of 24 selected gene sets (**Supplementary Data 2**)

Genes (174): AAAS ADAMTS5 ADAMTSL2 ADGRB2 ADGRV1 AP2S1 APOD ATP13A2 ATP2B1 ATP6AP1 ATP6V0E2 AUP1 AVP AVPR2 BAX BCL2 BMP2 BTG2 C1QTNF1 C4B C4orf33 CACNA1G CARMIL2 CBLN4 CC2D1A CCDC166 CCL24 CD84 CDC6 CKAP2 COL7A1 COMMD8 CORO1C COX6A2 CPEB2 CTNNBL1 DCK DCLRE1C DDX39A DEFB103B DIAPH3 DRD2 DUSP6 EGFR ENAH ENTPD2 EPS8 ERLIN1 EXOSC3 FAAH2 FGFR4 FIGNL1 FMR1 FNBP1L FOXO3 FSHR FYN FZD8 GABRB3 GBP1 GDF15 GDPD5 GLUD2 GNB3 GPR151 GPR156 GREM1 H3C7 HDAC9 HMGB2 HSPA2 ICAM1 IDH2 IFNA1 IFNA13 IGFBP2 IL12RB1 IL4 IL7 ILRUN ITM2C JADE2 JOSD2 KAT7 KCNK4 KDM5D KHDRBS1 KIF3C L2HGDH LAMB3 LCA5L LCP1 LPL LRPAP1 MAFF MAP2K1 MAPRE1 MARCHF4 MCUR1 MRPS12 MRPS7 MT2A MYL1 NEBL NEFH NELL1 NGF NME4 NPPC NPSR1 NPTXR NR1H4 NRXN1 OSBPL7 P2RX1 PDE6A PERP PHLPP1 PLEC PLXNA2 PMPCB PNMA6A POLR2H PPP1R2B PRDX4 PRICKLE2 PRKAR2A PRKN PSEN1 PSMA5 PYDC1 RAPGEF5 RAVER1 RBM33 RHOA RPL27A RRAGA RSF1 SBF1 SEMA4B SH3BP5 SLC18A1 SLC39A14 SMIM19 SMPDL3A SOCS3 SOS2 SPARCL1 SPICE1 SPRED1 SRL SRPK2 SRSF2 SUPV3L1 TBC1D14 TBK1 TBL1X TLR1 TMEM63B TMOD4 TMUB2 TNFRSF1A TNFSF14 TOMM20 TRPC4 UBQLN1 UBR4 USP49 VAT1L VCAM1 VMP1 WT1 XK YWHAZ
Column: EMS117977-supplement-Supplementary_Data2.xlsx-6235_preselected_GeneSets-Unnamed_442
Caption: run the final BubbleMap analysis, we used a total of 24 selected gene sets (**Supplementary Data 2**)

Genes (173): ABR ACAD8 ACSF3 ACTA1 ACTR1B ADGRF1 AIF1L APOBEC3G ARFIP1 ARHGAP19 ASB1 ATL3 BMF BMP8B BRAF BSCL2 CAMK1D CCBE1 CDH13 CDHR1 CEP164 CGAS CLEC5A COPA CPB2 CSTB CUTC CXCL1 CYP2B6 CYP3A43 DAG1 DAOA DEFB132 DMBT1 DNAJB1 EFCAB10 EFR3B EP300 ERRFI1 ESR1 F11 FERMT3 FEZ1 FOXA2 FOXO4 FOXP3 GABARAPL1 GALNT16 GALNTL5 GATM GEMIN4 GFI1 GLI3 GLRB GLRX5 GLUL GNRH1 GPR161 GPR55 GRAP GRHL2 GRID2 GRIN2A GSAP GTF2I HIF1A HIPK1 HLA-B HNRNPA0 HNRNPUL1 HOXA10 HSPA12A HYCC1 IER2 IKBKB IL12B IL18 IPO9 IRF2 IRF7 JAK1 JAM2 JAZF1 KAT7 KDSR KLC4 KLHL13 KLHL17 KLHL22 L1CAM LAMTOR3 LAP3 LDHB LGALS9 LPO MAGOHB MAP3K14 MAP3K4 MEPCE MLX MOSPD1 MPZL3 MSTN MTRF1 MXD1 MYBPC3 MYOC NAPA NBL1 NFE2L2 NKX3-1 NPL NPPA OR13C4 OR56B1 OTULIN P2RX7 PANK1 PFKP PFN2 PML PMPCA POU2AF1 PPA1 PRDX6 PRICKLE1 PSME3 PSMG3 PYY RALGDS RFX1 RHOC RNLS RRAGB RTL8C RXFP1 SAG SCNN1G SCUBE2 SERPING1 SESTD1 SFTPA1 SLC12A2 SLC16A1 SLC16A6 SLC25A21 SLC25A36 SLCO5A1 SMAD5 SNAI2 SOCS1 SPTSSA SRC SRF ST3GAL4 STEAP1 SYNE2 SYTL2 TAGLN2 TBX3 TGFBI TMSB4X TNFRSF1B TNFRSF25 TPGS2 TPR TRAP1 TRIB1 TRPC5 VPS37C XPO1 YARS1 ZBTB16
Column: EMS117977-supplement-Supplementary_Data2.xlsx-6235_preselected_GeneSets-Unnamed_443
Caption: run the final BubbleMap analysis, we used a total of 24 selected gene sets (**Supplementary Data 2**)

Genes (175): AGER AHNAK AHNAK2 AJUBA AKAP1 AMN ANO1 ANXA7 ANXA8 AP5Z1 APOB ATG5 BBC3 BLK BMP2 BMP4 CACHD1 CAND2 CAP1 CASC3 CCL1 CCL5 CCL7 CCN2 CCNDBP1 CD4 CD69 CD81 CDC37L1 CDIP1 CFL2 CHCHD2 CHID1 CKS1B CLU CLVS1 COX17 CRYBA2 CSF1R CTNS CYBA CYFIP1 DAZAP2 DCTD DCTN1 DHFR2 DLGAP2 DPY19L1 DRD1 EIF4G1 ELK3 ELL2 EPPK1 EXOSC3 F2RL3 FASLG FAU FGF2 FHL3 FKBP15 FKBP8 FOXF1 FRMD8 GATA3 GATAD2A GHITM GLIPR2 GLOD4 GOLGB1 GPI GPR3 GSAP GTF2H2 GTF2H4 H2BC5 H3C6 HCLS1 HOXB8 HTT IFITM3 IL1R1 IL33R INVS IRF4 KCNT1 KDM2A KRT14 L3MBTL2 LGALS1 LRRN4CL LUC7L LY86 MAFB MAP1LC3A MAP3K10 MAP3K14 MAP4K2 MARVELD3 MED1 MFNG MGST2 MIEF1 MRPL55 MXRA8 NAP1L2 NDUFS1 NECAB1 NFYB NUDT15 OSBPL3 PANK2 PAX7 PDE4DIP PHLPP1 PIK3CG PILRB PKN1 PLA2R1 POU4F2 PPAT PPP1R42 PRKCE PSMD11 PSMD14 RAB3D RAP1A RHCG RHOB RNF32 RRAGC SDC4 SERPINE3 SFRP1 SFTPA2 SIDT2 SKI SLC11A1 SLC25A2 SLC43A2 SLC46A3 SLC4A4 SP3 SPRR1A SRRM1 SSH1 ST8SIA1 STIP1 STRA6 STX1A SULF1 TAP1 TAS2R7 TIGIT TMC4 TMCC3 TMEM117 TMOD4 TMTC2 TMUB1 TNFAIP6 TOMM22 TP63 TPCN1 TRAF3IP2 TRIM25 TRIP10 TSNAX URGCP VPS53 VRK3 VSIG4 WASL ZDHHC5 ZFPM1 ZNF180
Column: EMS117977-supplement-Supplementary_Data2.xlsx-6235_preselected_GeneSets-Unnamed_444
Caption: run the final BubbleMap analysis, we used a total of 24 selected gene sets (**Supplementary Data 2**)

Genes (172): ABAT ACTN2 ALCAM ANGPT2 AP3S2 BAX BCL2 BPIFA1 BTRC CADPS2 CALM3 CCDC47 CCL11 CCL27 CCNA2 CCNE2 CD276 CD74 CD79B CD8B CD9 CDH2 CDS2 CFAP57 CILK1 CNN2 CNPPD1 COA6 COL13A1 CRHBP CYP2F1 DCAF8 DCLK1 DDR1 DKKL1 DOK2 DOP1A DYNLT1 ETS2 EXOSC4 FAM186B FBLN5 FGA FGD6 FUT8 FXYD6 GABRA5 GATM GLCCI1 GLI3 GOLT1B GPR34 GRK7 GSKIP HAND2 HDAC9 HERC6 HLA-DRA HMGA1 HNRNPH2 HTR2C HYAL2 IFNA13 IFNL2 IFT20 IGF2 IGFBP3 IL22RA2 IRF4 IRF6 JAK2 JUNB KBTBD2 KCNN2 KIF11 KIF23 KIFAP3 LAT2 LGALS3BP LHX9 LRRC36 LRRK2 LSM5 MAP1A MAP3K13 MATR3 MAVS MOXD1 MYBPC1 NAA10 NARS1 NDEL1 NDUFC2-KCTD14 NF1 NKX3-1 NR4A3 OAS2 PA2G4 PALLD PAM PDGFRA PEX13 PHGDH PIP4P1 PMS2 PNPLA8 PPP4R2 PRPF4 PRR3 PSMB5 PSPC1 R3HCC1L RAC1 RAF1 RAMP2 RAP1B RBMS3 RHOC RNF4 RPL10 SAAL1 SCARB1 SELENOW SEMA6C SERTAD4 SFRP2 SFTPB SGTB SIRAL1 SLC18A1 SLC25A19 SLC27A1 SLC35D1 SLC35E1 SLC6A15 SLITRK6 SMARCD3 SNCAIP SNRPB SNTB1 SNX8 SOCS4 SORT1 SP4 SPIRE2 SSH3 ST8SIA4 STARD10 STARD5 SYNJ2BP TAPBP TENM4 THEMIS TIAL1 TLR6 TMEM102 TMEM132E TMEM217 TMOD4 TPD52L2 TRIM27 TRIP13 UBE2W UBP1 UNC13B USP12 VTI1A XCL1 XIAP ZDHHC8 ZMYM6 ZXDC
Column: EMS117977-supplement-Supplementary_Data2.xlsx-6235_preselected_GeneSets-Unnamed_445
Caption: run the final BubbleMap analysis, we used a total of 24 selected gene sets (**Supplementary Data 2**)

Genes (168): ADAMTS1 ADCYAP1 AFF4 AKR1B10 AOX1 APOBEC3B ARFIP1 BCAP31 BCL2L1 BIN1 BMF CALM3 CAMK2G CAT CC2D1B CCDC38 CCL13 CD2 CD247 CD276 CHI3L1 CHRNA10 CLDN7 COPS7A CORO1B COX8A CPAP CPT2 CRYBA1 CUEDC1 CUEDC2 CXADR CYP2C19 DCP1A DDR1 DHX33 DMP1 DNAAF19 DSC3 DUOXA2 EGFLAM EGLN1 EIF5B EMP2 EXOSC7 EYA1 GABBR1 GABRQ GATB GCAT GEMIN5 GNAT2 GPD1L GPR39 GPR65 HLA-DMA HLA-DOB HMG20B HPSE2 HYAL3 IDO1 IRAK2 IRF1 IWS1 JUP KAZALD1 KCND2 KCNH2 KCNN2 KCTD5 KRT19 LAMB2 LEPROT LGALS9 LIMS1 LPCAT1 LRRFIP2 LYST MAN2C1 MAP4 MAPK9 MAPT MCM5 MEFV MMEL1 MRTFA MTCH2 MYOG NARS1 NCAPD2 NDC1 NDRG1 NDUFB5 NF2 NFAM1 NFKBIA NKX2-2 NPTN NRK OR6B2 ORMDL3 PAQR4 PDK1 PDZK1 PLAAT3 PLCE1 PNO1 PNPO PPP1R13B PPP1R15A PRL PRR16 PSRC1 RAB13 RAG1 REN RFNG RHBDF2 RPL28 RPS9 RPSA SACK1H SEZ6 SFTPC SLC11A1 SLC25A18 SLC25A35 SLC27A3 SLC27A5 SLC38A9 SLC7A7 SMPD1 SPI1 SPMIP7 SPTBN5 SSH2 STAT5B STIMATE STK3 STX7 TBCB TCN2 TFF3 TLR3 TMEM178A TMEM203 TMOD4 TMPO TNF TNFRSF10D TRPM2 TTC19 UBE2B UBE2W URGCP VAMP4 VAMP8 VPREB3 WAS WASL WDR1 YEATS2 ZAP70 ZBTB11 ZC3H12A ZKSCAN1 ZNF362 ZRANB2
Column: EMS117977-supplement-Supplementary_Data2.xlsx-6235_preselected_GeneSets-Unnamed_446
Caption: run the final BubbleMap analysis, we used a total of 24 selected gene sets (**Supplementary Data 2**)

Genes (171): ACADSB ACE ADAMTS5 ADGB ADIPOQ AKR1B1 ALAS2 AMMECR1 ANKS1B APEX2 ARF6 ARG1 ARHGAP27 ATG16L1 ATP1A2 BARHL2 BATF BBS1 BCL9L BCR BGN BLNK BMP4 BMP7 BTN2A2 C11orf87 C1orf74 C2CD5 CA9 CACNA1D CACNA1I CACNA2D2 CAV1 CAVIN1 CCL14 CCR7 CCT8 CD36 CDC25A CES2 CFAP20DC CHMP4C CISD2 CLDN18 CLDN4 CLEC2D CNST CTSH CTSO DDX19A DEFB124 DEPDC1B DKK1 DLC1 DNAJB6 DSTYK DYNC1LI1 EIF3H EPHA3 ERBB2 FGFR1 FLRT3 GLP2R GPR173 GPR68 GPRC5D GRIN3B GRN HBD HEY1 HOXA1 HS1BP3 HYOU1 ICA1L IFITM1 IGFBP5 IGLL5 IL17F IL17RA IL6 ITGB2 ITIH2 KCNB1 KCNJ4 KERA KLHL6 L1CAM LEF1 LGR5 LIPG LPP LTF LZTR1 MAP3K13 MAP3K7 MATR3 MCM5 MFSD2A MICAL3 MMS22L MRPS9 MYCBP MYNN NCAPD2 NDUFAF2 NEFM NEMP1 NFS1 NGFR NINJ1 NLRP3 NPM1 NPPA NQO1 ONECUT1 OR52K1 PA2G4 PAK1IP1 PCBD1 PDGFB PEX11B PEX13 PINK1 POLR1G POLR2L PPARG PPP1R16B PPP4R2 PRICKLE4 PRKCD PRPF18 PRPF19 RAB11FIP1 RIMS2 RITA1 ROMO1 RRM1 SAMD9 SDC4 SERPINB10 SFTPD SH3RF1 SLC12A4 SLC7A6 SLC9A5 SNED1 SOSTDC1 SPATA32 STOM SUMF1 TBC1D9 TCEAL1 TGFBI TLE3 TMEM204 TMPRSS4 TNFRSF18 TNIP1 TRIM15 TRIM50 TRIM63 TRPC4 TUBB4A TXNRD2 UBA52 UBB UBL4B UTS2 VPS35 ZBTB20 ZMYND10
Column: EMS117977-supplement-Supplementary_Data2.xlsx-6235_preselected_GeneSets-Unnamed_447
Caption: run the final BubbleMap analysis, we used a total of 24 selected gene sets (**Supplementary Data 2**)

Genes (171): A2M AASDHPPT ABHD8 ACAD11 AEBP1 AMMECR1L ANGPTL7 ANKFY1 APOA2 APOA4 ARHGAP35 ARL4C ASB3 ATXN7L2 AZU1 B4GALT1 B9D2 BCKDHB BCL11A BCL6 BLOC1S1 C1QTNF1 C8orf82 CACNG7 CARD11 CARS1 CCDC88A CCL15 CCL18 CD40LG CD93 CDC16 CHI3L1 CLCNKA CLSPN CNTNAP1 CRH CSF3R CSPG5 CUEDC1 CUEDC2 CYB5R3 DDX46 DEFB119 DERL3 DGKD DHFR DHX58 DNAJA3 DNLZ DPP9 DPYSL3 DZIP3 ENKUR ENPP4 EOGT EPHA2 ERAL1 ESAM FADD FBXO32 FIBP FLNA FOS FYN FZD7 GAL GBP3 GET3 GLT6D1 GNA15 GP1BB GPAM GPC2 GPM6B GPR176 GPR82 GPX8 GUCA1C HAGH HAT1 HBA2 HLA-DQA1 HMGB1 HOXA3 IFRD1 IGBP1 IGFBP5 IKZF4 IRAK2 IRF3 ITCH KIRREL3 KLHL17 KLRC4-KLRK1 LAMTOR1 LASP1 LHFPL1 LMBRD2 LRRC3 LRRC4 LSM5 LY6G5C LYSET MOCOS MTO1 NABP1 NLGN2 NRCAM ODF1 ONECUT2 OR2V1 OR52I1 PAK2 PANK2 PBX3 PCDH12 PCDHA5 PCMT1 PEX14 PFKFB4 PIK3R1 PLEKHM2 PMEL PRDM4 PSMC4 PTGER3 PTGR3 PTPN1 PUM2 PUSL1 RAB25 RBP4 RDH10 RGCC RHBDL1 RILPL1 RP1 RRBP1 RSL24D1 SCN10A SDC4 SEPHS1 SF3A3 SLC44A1 SLC7A7 SMARCAD1 SOX13 SPAG7 SPHK1 STAT3 SVIP SYNE2 SYTL4 TACSTD2 TG TICAM1 TLN1 TLR4 TMOD1 TNFSF8 TRAPPC12 TTC24 TXNDC11 UGCG UMPS UQCR10 VEGFD WIPI2 XBP1 YWHAE
Column: EMS117977-supplement-Supplementary_Data2.xlsx-6235_preselected_GeneSets-Unnamed_448
Caption: run the final BubbleMap analysis, we used a total of 24 selected gene sets (**Supplementary Data 2**)

Genes (169): A2ML1 ABCA2 ACAT2 ACTG1 ADAM15 AIF1 ANGPT1 ANGPT2 ANO6 AOC3 AP2M1 APOL1 ARRB2 ATXN10 AXIN2 BLOC1S6 BMF C11orf52 CACNB1 CADM4 CALM1 CAMK1G CAMK2B CAMKV CARD14 CARMIL2 CCDC106 CCDC163 CCDC80 CCKAR CCL16 CD19 CHSY1 COL11A1 COLGALT2 CSK CSN3 CTSD CYP4F8 DEFB130A DKC1 ECE2 ENOPH1 ENOX2 EPS8L1 EQTN EYA3 FIS1 FLRT2 GCSH GMPS GPKOW GPNMB GPRC5B GSTM3 HABP4 HDAC2 HERPUD1 HNRNPM HSPA2 HUWE1 IFIT1B IFNB1 IGFBP7 IKBKB IL33R IL4R INSIG1 ITGA3 JAKMIP3 KCNIP3 KDELR1 KIF21A KIF5B KLC4 KLF3 KLF5 KLHL27 KRT15 LEPROT LIFR LIG1 LSS MAN2A1 MAPK14 MAPK8 MBNL1 MGST2 MOBP MRPL53 MRPS12 MRRF MT1H MTARC1 MYBBP1A NDUFB10 NEDD9 NEFM NEUROD1 NEXMIF NFIA NLRP2B NRROS NTMT1 NTRK3 OAS3 OR1A2 OR51D1 P2RX5 PAPOLA PCIF1 PDE6G PHKG1 PICALM PIK3AP1 PKLR PLAU PLCB1 PLCG2 PLPP6 PNKD PNPLA8 POC1B POLM POLR3E PPP4R2 PPP6C PRF1 PRKCE PROS1 PTCH1 PTGER4 PTPN12 QTRT2 RAB27A RAB3A RFC4 RPL4 RRM2B SEMA3E SFI1 SH3BGRL SH3BP1 SIRPA SLC16A3 SLC22A12 SLC25A22 SLC8B1 SOX2 SPR SQSTM1 SSH1 SSPN STARD13 STAT3 STAT5B SYNGR2 SYTL2 TFPT THAP8 TIMP2 TMEM140 TNFSF13 TRDN TRIB3 TRIM4 VAT1L VAV1 XKRX
Column: EMS117977-supplement-Supplementary_Data2.xlsx-6235_preselected_GeneSets-Unnamed_449
Caption: run the final BubbleMap analysis, we used a total of 24 selected gene sets (**Supplementary Data 2**)

Genes (167): ACLY ACTA1 ADAM10 ADORA2B AICDA ALPK1 ARHGAP1 ASIC1 ASZ1 ATP11B ATP6V0E2 ATXN7 BGN BID C4BPB C5orf15 C6orf47 CALB1 CAMK4 CARD14 CCDC138 CCL17 CCL5 CCL8 CD2 CD276 CDC25C CDC42EP2 CDK14 CDK17 CLDN14 CLVS1 CNN3 CNNM1 CNR1 COA6 COL1A1 CPB2 CXCL6 CXCR3 DBN1 DCN DDX6 DENND1A DLX3 DROSHA EGR3 ETFA FASLG FUBP3 GABRA5 GABRB2 GDE1 GNAT2 GNG4 GPHRA GPI GPRC5C GRIN2A GSE1 HADH HADHA HGS HMBS HS2ST1 HSD17B8 ID1 IGFBP2 IGFBP3 IGLL5 IKZF1 IL10 IL36B IL36R IRS1 ITGBL1 KCNAB3 KCTD8 KLF7 KPNA3 LHX5 LIG3 LIX1 MAPK1 MCUR1 MFAP4 MPC1 MPP7 MPRIP MRPS22 MRS2 MVB12B MYF5 NACA NDUFA7 NEDD8 NKAPD1 NKX3-1 NOB1 NPEPL1 NR1D1 NSA2 NUS1 OBP2B OR52A5 P2RX3 PAK1IP1 PCDHA6 PCDHGA9 PDE2A PDXP PGK1 PIGF POLD3 POLR2D POLR3A POM121 PPIP5K1 PROK2 PRPF8 PRRG4 PSMB8 PTAFR PTGES RAB30 RAB34 RAB3A RAD17 RALA RFLNB RHAG RLIM RPL18A RPS16 RPS3 S100A14 S100A3 SAA1 SEMA4G SFR1 SGCE SLC27A3 SLC33A1 SLC37A4 SNRPD3 SNRPN SPC25 SPR SSRP1 STARD3 STK32A STMP1 SULT2A1 SYPL2 TBC1D2B TGM2 TNFSF12 TOM1 TRIM14 UBE3A UCP3 USP18 USP34 VAMP2 XRCC1 ZNF24 ZNF800
Column: EMS117977-supplement-Supplementary_Data2.xlsx-6235_preselected_GeneSets-Unnamed_450
Caption: run the final BubbleMap analysis, we used a total of 24 selected gene sets (**Supplementary Data 2**)

Genes (166): ABLIM3 ACSF3 ACVR2A ADAM11 ADARB1 ADCYAP1 ADRB2 ALAS1 ANXA1 ARPC1B ATL2 ATP5ME B4GALT4 BAK1 BAZ2A BCAT2 BTN2A2 CA11 CALM3 CAMK2A CAMK2B CASP8 CCDC106 CCDC80 CCL18 CDH19 CDK5 CFLAR CHI3L1 CHSY1 CKS2 CLEC4D CNPPD1 COA6 CTNND2 CTTNBP2NL CUEDC1 CX3CR1 DCAF6 DEFA1B DEFB124 DGAT2 DGKI DLG3 DMD DNAJC12 DNAJC24 DPYSL3 DRD5 EIF5A2 ELANE EPHA5 ERG28 FCRL5 FERMT2 FGFR2 FIRRM FXYD5 GABRR3 GCH1 GET3 GNA13 GNB1 GPHRA GPR62 GRAMD2A HOXA3 HPGD HRK HSD17B4 IDH2 IFNAR1 IL32 ING5 JAML KIF3C LEFTY2 LIAS LIN7B LRP3 LRRC4 LSM5 LYPD3 MAN2A1 MAOB MRPS31 MTERF1 MTM1 MVB12A NBL1 NDEL1 NDUFA3 NDUFV1 NKX6-1 NLRP3 NUAK2 OR51B6 OSBPL2 P4HB PAG1 PBX3 PCDH7 PCDHAC1 PCDHGA5 PDGFA PDPN PLEKHO2 POFUT1 POLA2 POLR2A PPP1R11 PRR15 PTGER3 PTH PTPN11 RAB40B RAD54B RB1 RCAN1 RCAN2 RGS12 RHOBTB2 RNPC3 RPL18 RPL28 RPL37 SANBR SBSN SCAF8 SERINC1 SLC16A13 SLC25A5 SLC30A3 SLC38A2 SLC9A6 SLF2 SNU13 SOST SOX21 SPINK4 SRSF6 STX10 STXBP5 SURF4 TAC1 TBC1D4 TEX261 TIMCC TLR3 TMA16 TMEM70 TMIGD2 TRA2A TRIM27 TRIM56 TRPV1 TTC39A TUBG1 USP43 USP8 VPS18 WASF2 WIPF1 XK ZC3H13 ZP3
Column: EMS117977-supplement-Supplementary_Data2.xlsx-6235_preselected_GeneSets-Unnamed_451
Caption: run the final BubbleMap analysis, we used a total of 24 selected gene sets (**Supplementary Data 2**)

Genes (162): A2M ACHE ACTN2 ADAM12 ADH5 AFG2B AKTIP ANK3 ARG2 ARHGEF16 ARL4C ATP5MJ ATXN7 AURKA AURKB BACH1 BAMBI BHMT2 BPIFA2 BPIFB1 BST2 C1QTNF1 C1S CABLES1 CADM1 CASQ1 CAV1 CBFA2T3 CCL19 CD28 CDH2 CDK7 CFL2 CHST15 CLTC CMIP CNDP2 COCH COL26A1 CXCL9 CYLD DAPL1 DIO2 DPF3 DPYSL4 DUS2 EDNRA EFNB2 EHD1 EOLA2 EP300 F7 FANCA GABRA2 GMFB GOLGA8A GPLD1 GPR152 GRK3 HADHA HECW2 HILPDA HMGCR HOXA5 IFNA2 IFNW1 IGFBP5 IL2RG IL3 ISG20 KCNH8 KCNJ11 KCNJ4 KLK3 KRT34 KRTAP3-3 LARP4 LBP LEPR LSP1 LTBR MLLT6 MRPL36 MRPL48 MSI1 MYO1D NDUFA2 NEFM NOX1 NRP2 NUP210 OPN1LW OR51M1 PARP12 PCDHGB7 PGLYRP4 PKD1 PLAUR PLPPR1 PNPT1 POU2AF2 PPARG PPP1R10 PPP1R37 PRKCG PRKCQ PSMA7 PSMC3 PSMD4 PTGR3 PTGS2 PTK2B PTP4A3 PTPN11 PTPRCAP RAB43 RAB4B RADX RAPGEFL1 RASGRP1 RBX1 RCSD1 RPS27L SAP30L SCLY SELE SEMA6A SERPINB9 SFRP5 SHISA7 SKIDA1 SLC25A12 SLC25A40 SLC37A4 SLC41A1 SMNDC1 SNX6 SPSB1 SRGN SRPK2 SSH2 STK11 STOML3 STXBP2 TBC1D8 THOC6 THOP1 TMEM177 TOMM70 TRH TRIB1 TSLIG2 TSPAN13 TTLL5 TUG1 UBC UBE2D1 UBE2H UNC13D VDAC1 VPS50 ZDHHC5
Column: EMS117977-supplement-Supplementary_Data2.xlsx-6235_preselected_GeneSets-Unnamed_452
Caption: run the final BubbleMap analysis, we used a total of 24 selected gene sets (**Supplementary Data 2**)

Genes (161): ADAM15 ADAMTS1 AKR1C3 ALB ALKBH5 ANXA3 APBB2 APOBEC3H AQP10 ARF4 ASPHD1 ATP6V1C1 AURKA BAP1 BAZ2A BCL2L2 BCO2 BEX3 CA2 CABIN1 CASK CCL2 CCN2 CD6 CD9 CDK2AP2 CPAP CRH CTHRC1 DEFB112 DIAPH1 DIO2 DLX3 DRD2 DUSP26 DUSP3 DYNLL1 EEF2K ELF3 ERLIN1 ERRFI1 ETS2 FBLIM1 FBP2 FFAR3 FSTL1 GABARAPL1 GCSH GNRH1 GPHRA GSG1 HLA-DRB1 HNRNPA3 HOXB4 HSP90AA1 HSP90AB1 IDO1 IER5 IL33 IL36G IL4I1 IRF2BPL ITGB1 KCNAB1 KCNQ1 KDM6B KIF4A LBX2 LGALS2 LIME1 LPXN LRRC15 LUM MAOA MBD2 MED1 MLNR MRPL33 MTRF1 MX2 NCAN NCOR2 NOS3 NPTX1 NPTXR NREP OR51Q1 PDZD7 PEX5L PF4 PHKG2 PLN PLOD2 PLPPR1 POLR1D POLR3F POSTN PPARA PPBP PPY PRKAB1 PRKAR2B PROM2 PSMA3 PTGES2 PTGS2 RAN RARRES2 RHOBTB3 RIT2 RNFT1 RPL27 RPL39 RPRD1A RPS6KB2 RTF2 SCN1B SCRN1 SEC62 SFRP1 SKA3 SLBP SLC13A3 SLC25A42 SLC25A44 SLC26A2 SLC30A8 SLC32A1 SLC44A5 SLC9A9 SMAD6 SNAP91 SNPH SOX4 SPG21 SPINK1 SPTA1 SRGAP1 STING1 TANGO2 TANK TBC1D20 TBX2 TCF4 TEX2 TLN2 TM2D3 TMEM183A TRMT10B TUBE1 UBAC2 USP5 UVRAG VLDLR WIPF1 WNT6 ZBED5 ZBTB10 ZFP36L2 ZMYND8 ZNF627
Column: EMS117977-supplement-Supplementary_Data2.xlsx-6235_preselected_GeneSets-Unnamed_453
Caption: run the final BubbleMap analysis, we used a total of 24 selected gene sets (**Supplementary Data 2**)

Genes (161): ACR ADAM17 AGO4 AMD1 ANK2 ANKZF1 ANO7 ANXA1 ANXA3 AP1S1 AP2B1 APOA1 AREG ARHGAP29 ARHGEF40 ARPP21 ATAD2 ATP5PF BGLAP BNIP3 C5 CACYBP CALCA CASP1 CBLC CCL14 CCL20 CCL8 CCR7 CD109 CD24 CDK17 CDYL CFTR CHD2 CLCN5 CLTC CMC2 CNBD2 COL6A2 COPS7B CORO1A CREB1 CSPG4 CTLA4 CYP2E1 DHX57 DIAPH2 DLX1 DNAJC11 DYNLL1 E2F4 EDRF1 EIF2AK2 ENO3 ENPP4 ENTPD7 FABP9 FAM241B FXYD4 GSR HADHA HAX1 HDIP1 HERC2 HERPUD1 HLA-E HLTF HOXD10 HS1BP3 HSD17B12 IFITM3 IFNA21 IFNL3 IL1B IL25 IL4R IRAK4 IRX2 ITIH1 ITPRIP JPH2 KCNH5 KCNQ5 KIF3B KIF4B KISS1R KLF6 LAMB3 LILRA4 LRRC74A LTF MAGED1 MECOM MPDZ NCK2 NCR3LG1 NDUFA3 NFAM1 NFE2L1 NFIX NFKBIA NHLH1 OASL OR51I1 PARP10 PARP12 PKHD1 PLCE1 PLET1 POLR3E POLR3F POM121 PPIC PRICKLE2 PRIM2 PRKCD PRKCE PSMB8 PTP4A1 PTPRN2 RBIS RBM47 RGN RHEBL1 RUNX1 RUVBL2 SCARA5 SEPSECS SGK1 SKP2 SLC39A4 SLC9A7 SMAD5 SMOX SNX16 SP4 SSRP1 ST3GAL4 SULT4A1 TANK TBC1D10C TCF7L2 THEM4 TMEM156 TNFRSF11B TNFRSF25 TNKS2 TPST1 TRDN TREML2 TRIM41 TROAP TUBA1A TXN2 USP2 VAV3 ZFP36L2 ZNF22 ZP3 ZSWIM5
Column: EMS117977-supplement-Supplementary_Data2.xlsx-6235_preselected_GeneSets-Unnamed_454
Caption: run the final BubbleMap analysis, we used a total of 24 selected gene sets (**Supplementary Data 2**)

Genes (163): AARSD1 ADAM18 AICDA AKT2 ALKBH5 ANO5 ANXA1 AOX1 AP1M2 APAF1 ARPP21 ASB2 ASNS ATG5 ATP1A1 AXIN2 BCR BDKRB2 BRIX1 CALCA CAPN2 CCL15 CCL21 CD8A CDK6 CEACAM1 CER1 CITED2 CLCN3 COA7 CPEB3 CPNE1 CREG1 CXCL9 DEFB118 DIP2C DLX2 DNAH5 DPH5 EDN3 EIF3M ELOC EMG1 EML4 EPO EPPIN ERAL1 ETV5 F2RL2 FABP7 FCGRT FGA FZD4 GADD45B GALNT6 GGCT GINS1 GIT2 GJA1 GNG8 GPR150 GSTA4 GSTO1 GTSE1 H6PD HIC1 HMGB1 HNRNPAB HPD HSPA4 HSPB2 ICOS IFI27 IFNG IFNL2 IRF4 ISLR ITCH ITGB3 ITIH5 JOSD1 KCNH2 KIFAP3 KLF13 KPNA1 LDLRAD4 LIN54 LOXL2 LRRC8E LRRN3 LTB LY6S LZTS2 MAP3K3 MAP3K7 MAP4K3 MIP MRPL27 MRPL39 MTG1 N4BP1 NBN NLRC5 NR1H4 NUDT22 OAZ1 OR51I2 PACRG PADI2 PEG10 PGLYRP3 PKD2 POLD4 PPAT PPP2CB PRELID3A PRICKLE2 PRKCB PSMB8 PTGES PTPN6 PYDC1 QDPR RAB11A RAF1 RBM14 RBM34 REEP3 RGS1 RPS4Y1 S1PR3 SARNP SFRP2 SLC11A1 SLC24A5 SLC35F6 SNX4 SOD1 SRI SSX2IP STMN1 STX1B SULF1 TAB2 TARBP1 TCAF1 TCIRG1 TDG TINF2 TMEM140 TP53INP1 TP53INP2 TUBB3 TWIST1 UBA52 UNC119B USP42 VPS35 VSIG10 WNT5A ZBTB11 ZFP36L1 ZNF23
Column: EMS117977-supplement-Supplementary_Data2.xlsx-6235_preselected_GeneSets-Unnamed_455
Caption: run the final BubbleMap analysis, we used a total of 24 selected gene sets (**Supplementary Data 2**)

Genes (159): ADAM19 ADIPOR2 AKR1B1 ANKH APBA1 ARG1 ARHGAP12 ATP2A3 BCAP29 BCL2 BOLA2 BRCA2 C1QTNF1 CACNA1D CAMK1 CAMK2G CAPZA3 CASP1 CCL22 CCNQ CD36 CDK5 CHRNA4 CHRNA9 CPXM2 CXCL3 CYBA CYP17A1 CYRIA DHCR7 DHX29 DNM1L DUOX1 DUSP21 EIF3K ELOVL4 EMC4 EVI2B F2RL1 FARS2 FGFBP1 GADD45GIP1 GLOD4 GNS GPLD1 HBD HECTD4 HEXB HPS4 IER5 IFNG IL6 JAKMIP2 KANK3 KCNC2 KCNG4 KISS1R LAMB1 LAMTOR3 LLGL2 LY6E LYPLA2 LZTR1 MAP1A MAVS MINDY1 MIP MON1A MYD88 MYOM1 NDUFA9 NKD1 NLGN1 NLRX1 NPTX2 NR1H2 NSD1 NTRK2 NUCB1 NUP35 OAT OBSL1 OR2M7 OR52D1 P2RY2 PAQR8 PCDH11X PCSK1N PDE6D PGLYRP4 PHLDB1 PIGO PLCB1 PLEKHF2 PLG PLXNA2 PNP PPAT PPP3CA PRDX5 PRKAG2 PSEN1 PSMA2 PTPN22 QDPR RAB31 RAB37 RBMXL1 REPS2 RETREG2 RHOBTB2 RHOT1 RIPK2 RIPK4 RPA3 RUNX3 S100A3 SCG5 SEMA6A SFRP1 SLC11A1 SLC12A3 SLC12A7 SLC16A3 SLC6A1 SLPI SOCS1 SOX9 SPATA2L SPNS2 SREBF2 STAC STBD1 TARS3 TBC1D1 TBC1D2 TBC1D7 TENM1 TENT5C THAP11 THBS4 THOC1 TMC5 TMEM167A TMEM175 TMEM263 TMEM9 TNFRSF18 TP53INP1 TRAM2 TTC33 UBE2Q1 UBQLN2 UQCC2 VNN1 WASL WDR45 ZDHHC11 ZMIZ1
Column: EMS117977-supplement-Supplementary_Data2.xlsx-6235_preselected_GeneSets-Unnamed_456
Caption: run the final BubbleMap analysis, we used a total of 24 selected gene sets (**Supplementary Data 2**)

Genes (159): ACOT7 ADAM2 AFF4 AHCY AIRIM AKT1 ALDH7A1 AMER2 ANAPC5 ASB8 ATP5MC2 ATP6V1E1 BCL11A C6orf62 CACNB4 CALR CCL20 CCL23 CCNE2 CCR7 CD209 CD24 CD8A CDC42 CDH5 CDKN2B CDON CDR2L CEBPB CFAP47 CFI CHCHD10 CLEC4D CLTRN COL4A3 COPS3 CRISPLD2 DGKI DOCK5 DUSP21 DUSP9 ECI1 EDNRB EIF4ENIF1 EIF5A2 ELK3 ENPP1 EWSR1 FAT1 FLI1 FZD3 G0S2 GDE1 GNA14 GPC6 GPR162 GPR19 GSS GTF2IRD1 GTPBP10 H2AC7 H2BC12L HAUS6 HDAC6 HOMER2 HOXA9 HPDL HSPA4L IGF2R IL15RA IL17D IRAK4 IRX4 ITIH4 KCNE5 KCTD15 KIF18A KIF19 KIF23 KLF5 LAMC2 LASP1 LIN28B LNX2 LTA MAMLD1 MASP1 MLYCD MRPL53 MT-CO3 MTMR2 MTO1 MYOD1 NDUFAF4 NFAT5 NMT1 NR1H4 NTMT1 NTRK2 NUDT7 NUP85 OR52H1 OR9G1 OTC PAK6 PALM2AKAP2 PCDH7 PDLIM2 PER1 PIDD1 PIGL PLK5 POP7 PPP1R12B QPCT RAPGEFL1 RETREG2 RHOBTB1 RPL31 RPS19 RPS27 RPS8 SAR1B SART3 SEMA6D SERPINA3 SLC17A8 SLC38A9 SLC39A13 SLCO4C1 SPIRE2 SPPL2A STC2 SULF2 SUPT16H SVIL TADA3 TAOK3 TBC1D10A TCEAL1 TCIM TLR1 TMEM101 TMEM200B TNFAIP6 TNFSF13 TOMM40 TRAF3IP3 TRIM44 TTF2 TTN TXNIP UBE2E3 UBE4A UTS2R VIL1 VLDLR ZAP70 ZFAND2B
Column: EMS117977-supplement-Supplementary_Data2.xlsx-6235_preselected_GeneSets-Unnamed_457
Caption: run the final BubbleMap analysis, we used a total of 24 selected gene sets (**Supplementary Data 2**)

Genes (160): ACTG2 ACVR1 ADAM20 AKAP6 ANAPC15 ANTXR2 AP3M2 ARHGAP21 ARID5B ARPP21 ASF1A ATP6V0D1 B9D2 BCAR1 BCL2L1 BLOC1S3 BLVRB C6orf62 CACNG5 CACYBP CAPN3 CASP8 CCL24 CCN2 CCR2 CD14 CD74 CD9 CDH8 CHMP2B CHRNB2 CHST9 CMBL CORO1A COX6B1 CPLX2 CRACDL CSDE1 CSRP3 CXADR CXorf58 CYP27B1 CYP4F8 DBNDD1 DENND2B DENND3 DNAJB6 DPYSL4 DUSP8 EDEM1 EFHD2 EPHA4 EPO EPS8 ERG28 EVX1 EYA1 FYN FZD7 GARRE1 GDNF GLI1 GRM4 GUCY2C HCK HECTD1 HECTD4 HMG20A HMGN2 HNRNPA1 HOXA5 HPS5 HSCB IFNE IGFBP7 IL10RA IL4 IL6 IST1 KCNJ8 KLHL28 LAMB3 LIG3 LSM2 LY6D LY96 M6PR MAPK10 MATN2 MDM2 ME1 MITF MORF4L1 MRPL28 MSI1 MTHFD2L MYOF NBAS NDUFAF4 NDUFB7 NFE2L2 NOX4 NR0B1 NUMA1 OARD1 OIT3 OR52N4 PAWR PFKM PKN2 PLPP3 PLTP POLR2J3 POU2F1 PPP1R12A PPP1R14C PPP3R1 PRKCB PSMA6 PSMB5 PSMB9 PTK2B PURA PYCARD RAI2 RAMP2 RARB RASSF9 RBL1 RBMS1 RFX4 RHBDL3 RIT1 RPS21 RPS27A RPS6KA3 RRAD RRAS2 RSRC1 SCX SCYL2 SERTAD4 SKIL SLC22A1 SLC25A27 SLC25A51 SLC25A6 SLC68A1 SLCO6A1 SOX9 SPSB4 ST6GALNAC4 TAF5L TEX2 THRA TLX3 TNFRSF13B UBB WNT1 WNT11
Column: EMS117977-supplement-Supplementary_Data2.xlsx-6235_preselected_GeneSets-Unnamed_458
Caption: run the final BubbleMap analysis, we used a total of 24 selected gene sets (**Supplementary Data 2**)

Genes (158): ABCA1 ACACB ADAM21 ADAR AGFG1 AGR2 AGT ALDH4A1 AP3D1 APOA1 ATG7 ATP6V1G3 ATRNL1 BCL2 BCL3 BDKRB1 C1orf210 CADM1 CALM1 CAMK2D CASP8 CBX1 CC2D2A CCDC117 CCL25 CD47 CD63 CDC42EP3 CEACAM1 CEPT1 CHODL CLIC3 COMT CPLX3 CPT1B CRHR1 CRYZ CYLD DENND2B DMAC2 DNAI1 DNAJB2 DNHD1 DRD1 ECM1 EIF4E2 ENKD1 EPHB1 EXTL1 FAM117B FZD5 GABRA6 GAR1 GNPNAT1 GPX2 GSX1 H2AC18 HBEGF HDC HERC5 HMGB1 HPSE2 HTRA1 IL15 IL1B INSM1 ITPR1 KALRN KCNA5 KCNJ11 KCNQ1 KIF20A KIR2DL2 KLHL22 KNCN LANCL1 LRFN5 LRRK2 LRRN2 LY6G5B MARF1 MEF2C MKRN1 MRPS10 MRPS9 MXD3 MYLK NDUFA9 NDUFB8 NLRP12 NOCT NOD1 OLR1 ONECUT1 OR52N5 OXCT1 OXSR1 PCDHB16 PFAS PHF21A PLAC8 PLD3 PLK5 PLPP3 PLS3 PNPT1 POU3F2 PRDX5 PRG2 PRKAR2B PRKN PTGER1 PTGER3 PTPN6 PWWP3B PYDC1 PYM1 RAB7A RFX5 RIPK1 RNASE2 RNF135 RNF216 RPE65 RPL36AL RSRC2 RTN1 S100A10 SIGLEC1 SLC25A27 SLC48A1 SMOX SOST SPATA21 SPON2 SPTB STT3A STXBP3 SYT5 TAGLN3 TFRC TIGD6 TMEM158 TMEM184B TNIP1 TNKS2 TOR4A TRAM1L1 TRAP1 TWF2 UBE2D2 UBE3C VAV3 VGLL1 WBP11 WNT2 WRN ZNF641
Column: EMS117977-supplement-Supplementary_Data2.xlsx-6235_preselected_GeneSets-Unnamed_459
Caption: run the final BubbleMap analysis, we used a total of 24 selected gene sets (**Supplementary Data 2**)

Paper: PMC7610367 (part 24 of 42)
